Paper: PMC7401416
Gene lists read by software from the paper's tables and supplementary files (Rummagene). Names were converted to human gene symbols, whatever the organism studied; row order is not kept.

Column: ioaa043.nxml--Unnamed_0
Caption: of these enzymes, only CYP3A4 is able to generate metabolites M3–M6, M8 and M9 (**Table 2**)  Role of CYP450s in the formation of metabolites of JQ1ControlCYP1A2CYP2A6CYP2B6CYP2C8CYP2C9CYP2C19CYP2D6CYP2E1CYP3A4
Genes (9): CYP2C8 CYP2C19 CYP2E1 CYP2D6 CYP2C9 CYP1A2 CYP2A6 CYP2B6 CYP3A4
